Gene lists read by software from the paper's tables and supplementary files (Rummagene). Names were converted to human gene symbols, whatever the organism studied; row order is not kept.

Genes (18): ASCL2, BRK1, CCL23, CCN2, CD209, EDN3, ENG, EREG, FOXP2, GATA4, HAND2, HLA-DRB5, IL15, MEF2C, NANOG, S100B, TSPY1, WNT5A
Column: main.nxml--Gene_Symbol
Caption: than that of DAP-cryopreserved hiPS cells (−0.36 ± 0.27; p = 1.3 × 10-14; **Table 6**)  Genes of SCK-cryopreserved hiPS cells classified under ‘cell proliferation’ with a difference in expression of more than 1.4-fold when compared with DAP-cryopreserved hiPS cellsENGEDN3GATA4EREGCCL23MEF2CBRK1NCF1BHLA-DRB5FOXP2TSPY1WNT5ACD209NANOGASCL2S100BCTGFIL15HAND2

Paper: PMC8605251
